Paper: PMC4098669
Gene lists read by software from the paper's tables and supplementary files (Rummagene). Names were converted to human gene symbols, whatever the organism studied; row order is not kept.

Column: 2040-2392-5-5-S1.xlsx-Suppl_Tbl_2-23_Genes_of_Interest_from_Literature_located_outside_of_Shared_Haplotype_Regions
Caption: a subset of those described previously [28]. Pedigree details are shown in Additional file **1**  Additional file 1: Table S1Pedigree structure. Table S2. Literature ASD risk genes sequenced. Table S3. Primers for variant amplification and sequencing. Table S4 List of all confirmed variants. Table S5. Analysis of potential risk variants  Click here for file
Genes (19): UBE3A SLC6A4 NRXN1 PCDH7 GPHN MET RNF8 NLGN4X NLGN3 MAGI2 SHANK3 PCDH10 EN2 CNTN3 NLGN4Y FMR1 MECP2 RBFOX1 NOTCH2

Column: 2040-2392-5-5-S1.xlsx-Suppl_Tbl_3-Gene; 2040-2392-5-5-S1.xlsx-Suppl_Tbl_5-Gene
Genes (36): KLHL6 PRTG GOLM2 AFG2B OIP5 SUGCT SDR39U1 ITPK1 EPB41L1 RAB11FIP5 ATP11B JMJD7-PLA2G4B HEPACAM2 FMN1 AUP1 MOK SEC23A JMJD7 CCDC85C PYGO1 RNF31 PDK4 PGBD4 TRPM1 NUDT7 AKAP9 RELN DEFB124 IRF9 PRKD1 SCN3A ATP5MJ ALX1 AP1G2 DCAF11 CLMN

Column: 2040-2392-5-5.nxml--Gene
Caption: regardless of the direction of the effect. Eleven SNPs (see clustering in Additional file **4**)  Sequence variants observed only in high-risk ASD familiesRAB11FIP5AUP1SCN3AATP11BKLHL6AKAP9PDK4RELNDCAF11RNF31IRF9SDR39U1PRKD1SEC23AITPK1CCDC85CC14orf2TRPM1FMN1PGBD4JMJD7CASC4SPATA5L1PYGO1PRTGNUDT7DEFB124EPB41L1
Genes (28): NUDT7 SCN3A RELN ATP5MJ ATP11B IRF9 DCAF11 AUP1 AFG2B TRPM1 FMN1 PDK4 SEC23A AKAP9 PRTG DEFB124 PRKD1 RNF31 GOLM2 EPB41L1 SDR39U1 ITPK1 PGBD4 RAB11FIP5 JMJD7 KLHL6 CCDC85C PYGO1
